Paper: PMC10713423
Source: Rummagene, which extracts columns of genes from supplementary tables. Genes are given as human symbols even where the study used another organism, and not in the table's order.

Column: aging-15-205173-s003.xlsx-Table_S2-Supplementary_Table_2_Univariate_Cox_analysis_of_the_effects_of_miRNA_lncRNA_and_mRNA_on_survival_time
Caption: 20/42 mRNA all had an impact on the survival time (Supplementary Figure 3 and **Supplementary Table 2**)
Genes (276): AADAT, ACAA1, ACACB, ACKR5, ACSM3, ADAMTS13, AGL, AKR1B10, AKR1D1, ALB, ANGPTL6, ANKRD29, ANLN, ANXA10, ARHGAP11A, ARID3C, ASPA, ASPM, ASS1, ATAD5, AURKB, BBOX1, BCAN, BCHE, BDH2, BDKRB2, BKGD, BMPER, BRINP2, BUB1, BUB1B, C14orf180, C20orf144, C2CD4D, C3orf85, CAMK2B, CAP2, CARMIL3, CBFA2T3, CBX2, CCDC78, CCNA2, CCNB1, CD109, CD200, CD244, CD34, CD4, CDC20, CDC45, CDC6, CDCA2, CDCA5, CDCA8, CDH13, CDK1, CDKN2A, CENPA, CENPE, CENPF, CENPI, CENPL, CEP55, CETP, CFP, CHST7, CKAP2L, CLEC1B, CLEC4G, CLEC4M, CLRN3, CLTRN, CMBL, CNDP1, COL15A1, CPEB3, CPED1, CRHBP, CRIP3, CTNNA3, CWH43, CXCL14, CYP1A2, CYP26A1, CYP2C19, CYP39A1, DBNDD1, DCDC2, DDIAS, DGAT2, DHRS1, DIAPH3, DIPK2B, DIRAS3, DLGAP5, DMD, DNAJC6, DNASE1L3, DPEP3, DPPA4, DSCC1, DTL, DTNA, DYNLT5, E2F1, E2F8, ECM1, ECT2, EHD3, ENAH, EPHB1, EPS8L3, ERCC6L, ESR1, ETFRF1, EXO1, FABP4, FAM111B, FAM149A, FAM167B, FANCC, FANCI, FCGR2B, FCN2, FCN3, FERMT2, FEZ1, FLVCR1, GINS1, GLYATL3, GNAO1, GNAZ, GPC3, GPR142, GPSM2, GRIN2B, H1-5, H2AC13, H2BC13, H4C8, HELLS, HJURP, HKDC1, HMGCLL1, HOGA1, HOXA13, HSD17B13, IGFALS, IGFBP3, IGFBP4, IL13RA2, IL1RAP, IL27, IQGAP3, ITGA2, ITLN1, JCAD, KANK4, KBTBD11, KCNN2, KIF14, KIF18A, KIF19, KIF23, KIF4A, KIFC1, KNTC1, LAMA3, LAMC1, LCAT, LIFR, LRRC1, LRRC69, LTK, LYVE1, MAN1C1, MAP2, MAP2K1, MCM10, MCM2, MCM6, MCM8, MDK, MELK, MFSD6, MKI67, MMP24, MRO, MTHFD2L, MTUS2, MUC13, MYCT1, NAAA, NCAPG, NCAPH, NCKAP5, NDC80, NDST3, NEB, NEK2, NES, NOCT, NPM2, NR2C2AP, NUF2, NUSAP1, NXF3, OIT3, ORC1, ORC6, OXT, PARPBP, PDE2A, PITPNM3, PLA2G4C, PLEKHH1, PLK4, PLPP3, PLVAP, PNPLA7, PODXL, PRC1, PRR15L, PTH1R, PVALB, RACGAP1, RAD51AP1, RASGRF2, RECQL4, RMI2, ROBO1, SERPINE2, SGO1, SIX4, SKA1, SLC16A4, SLC25A25, SLC7A6, SLC7A8, SLCO4C1, SNAP25, SOX9, SPARCL1, SPATS2, SPC24, SPC25, STAB2, STAMBPL1, STIL, TARBP1, TCF19, TH, THBS4, THRSP, TLR4, TMEM26, TMEM74, TOMM40L, TOP2A, TRIP13, TSPAN7, TTC36, TTK, TUBE1, UBE2T, USH2A, VASH2, VIPR1, VMO1, VWF, WDHD1, WDR72, ZBTB12, ZG16, ZIC2, ZIC5

Column: aging-15-205173-s003.xlsx-Table_S2-Unnamed_6
Caption: 20/42 mRNA all had an impact on the survival time (Supplementary Figure 3 and **Supplementary Table 2**)
Genes (281): AADAT, ACAA1, ACACB, ACKR5, ACSM3, ADAMTS13, AGL, AKR1B10, AKR1D1, ALB, ANGPTL6, ANKRD29, ANLN, ANXA10, ARHGAP11A, ARID3C, ASPA, ASPM, ASS1, ATAD5, AURKB, BBOX1, BCAN, BCHE, BDH2, BDKRB2, BKGD, BMPER, BRINP2, BUB1, BUB1B, C14orf180, C20orf144, C2CD4D, C3orf85, CAMK2B, CAP2, CARMIL3, CBFA2T3, CBX2, CCDC78, CCNA2, CCNB1, CD109, CD200, CD244, CD34, CD4, CDC20, CDC45, CDC6, CDCA2, CDCA5, CDCA8, CDH13, CDK1, CDKN2A, CENPA, CENPE, CENPF, CENPI, CENPL, CEP55, CETP, CFP, CHST7, CKAP2L, CLEC1B, CLEC4G, CLEC4M, CLRN3, CLTRN, CMBL, CNDP1, COL15A1, CPEB3, CPED1, CRHBP, CRIP3, CTNNA3, CWH43, CXCL14, CYP1A2, CYP26A1, CYP2C19, CYP39A1, DBNDD1, DCDC2, DDIAS, DGAT2, DHRS1, DIAPH3, DIPK2B, DIRAS3, DLGAP5, DMD, DNAJC6, DNASE1L3, DPEP3, DPPA4, DSCC1, DTL, DTNA, DYNLT5, E2F1, E2F8, ECM1, ECT2, EHD3, ENAH, EPHB1, EPS8L3, ERCC6L, ESR1, ETFRF1, EXO1, FABP4, FAM111B, FAM149A, FAM167B, FANCC, FANCI, FCGR2B, FCN2, FCN3, FERMT2, FEZ1, FLVCR1, GINS1, GLYATL3, GNAO1, GNAZ, GPC3, GPR142, GPSM2, GRIN2B, H1-5, H2AC13, H2BC13, H4C8, HELLS, HJURP, HKDC1, HMGCLL1, HOGA1, HOXA13, HSD17B13, ID1, IGFALS, IGFBP3, IGFBP4, IL13RA2, IL1RAP, IL27, IQGAP3, ITGA2, ITLN1, JCAD, KANK4, KBTBD11, KCNN2, KIF14, KIF18A, KIF19, KIF23, KIF4A, KIFC1, KNTC1, LAMA3, LAMC1, LCAT, LIFR, LRRC1, LRRC69, LTK, LYVE1, MAN1C1, MAP2, MAP2K1, MCM10, MCM2, MCM6, MCM8, MDK, MELK, MFSD6, MKI67, MMP24, MRO, MT-ATP6, MT-ATP8, MT-ND4, MT-ND4L, MTHFD2L, MTUS2, MUC13, MYCT1, NAAA, NCAPG, NCAPH, NCKAP5, NDC80, NDST3, NEB, NEK2, NES, NOCT, NPM2, NR2C2AP, NUF2, NUSAP1, NXF3, OIT3, ORC1, ORC6, OXT, PARPBP, PDE2A, PITPNM3, PLA2G4C, PLEKHH1, PLK4, PLPP3, PLVAP, PNPLA7, PODXL, PRC1, PRR15L, PTH1R, PVALB, RACGAP1, RAD51AP1, RASGRF2, RECQL4, RMI2, ROBO1, SERPINE2, SGO1, SIX4, SKA1, SLC16A4, SLC25A25, SLC7A6, SLC7A8, SLCO4C1, SNAP25, SOX9, SPARCL1, SPATS2, SPC24, SPC25, STAB2, STAMBPL1, STIL, TARBP1, TCF19, TH, THBS4, THRSP, TLR4, TMEM26, TMEM74, TOMM40L, TOP2A, TRIP13, TSPAN7, TTC36, TTK, TUBE1, UBE2T, USH2A, VASH2, VIPR1, VMO1, VWF, WDHD1, WDR72, ZBTB12, ZG16, ZIC2, ZIC5
